Paper: PMC8046804 (part 4 of 8)
Gene lists read by software from the paper's tables and supplementary files (Rummagene). Names were converted to human gene symbols, whatever the organism studied; row order is not kept.

Column: 41467_2021_22478_MOESM11_ESM.xlsx-Del_AA-TCGA-Unnamed_42
Caption: by DNA copy-number alterations at focal level were the amplifications of ERBB2 (17q17q12), WHSC1L1 (**8**)  Supplementary Data 8
Genes (982): RDH5, BORCS5, BIN2, KRT18, KCNC2, ZNF84, TMEM120B, NFYB, IRAK3, CLEC6A, TIMELESS, KRR1, NPFF, TMEM116, MMAB, SCARB1, RASSF9, RAPGEF3, KRT77, TMBIM4, HRK, NEUROD4, KRT71, GNPTAB, COPS7A, TBX5, APOBEC1, ERP27, KLHL42, MGP, SH2B3, ETFBKMT, DYRK2, RNF34, ACAD10, YARS2, GALNT9, ZNF384, KCNA1, PLEKHG6, POC1B-GALNT4, COPZ1, NTF3, C12orf42, PFDN5, OR6C65, TMTC2, H1-7, TMCC3, DRC10, PSMD9, COXFA4L2, C12orf76, BRI3BP, TAMALIN, ZNF705A, CELA1, OTOGL, MYL2, TMEM52B, HIGD1C, CCDC63, PRDM4, ACTR6, PTPN6, HOXC9, ANKS1B, KCNMB4, PIANP, CDK2AP1, TMEM106C, CLEC2B, GPR162, PHETA1, LRRC43, HCFC2, ALX1, AMHR2, YBX3, ATF7, DTX1, C12orf43, RAD52, SLC38A1, EIF4B, KLRF2, KLRF1, SPX, KRT4, PTMS, NEDD1, PRR4, ZNF385A, KLRB1, NDUFA12, CPSF6, AVIL, KCNJ8, VWF, OR9K2, GATC, MARCHF9, BTG1, SLC38A4, METTL1, TBX3, TNS2, OR6C2, TAC3, CNOT2, DHH, CUX2, ATP2A2, TSPAN9, SPRYD3, CCNT1, TSPAN31, ZCCHC8, SDS, APOLD1, HDAC7, KITLG, AMDHD1, SMAGP, SAXO6, PTPN11, KCTD10, CCER1, PEX5, SLC39A5, TRHDE, DAO, PPM1H, PARP11, GABARAPL1, RAD9B, TRIAP1, PRB1, NR2C1, AACS, FMNL3, MBD6, AICDA, CEP83, CBX5, TMEM132C, RFC5, LTBR, BHLHE41, PCED1B, OASL, DCP1B, HCAR2, A2M, RHOF, FOXJ2, SMARCD1, CNTN1, MTRFR, TAS2R31, ANO4, RPLP0, FIGNL2, KRT80, CLEC7A, HELB, CFAP251, KDM5A, SUDS3, NUDT4, TAS2R50, SRRM4, MYG1, CACNB3, KCNA6, PYROXD1, H3-5, LPAR5, DERA, BICD1, CD9, KRT8, KRT6B, IFNG, KRT73, KLRK1, NT5DC3, PYM1, UNG, THAP2, KRAS, SINHCAF, KRT83, ACSS3, DYNLL1, HCAR3, TAS2R46, GALNT4, WNT5B, CCDC38, RAB3IP, COX6A1, ST8SIA1, PDE3A, IL26, MSI1, HOXC6, RFX4, TUBA1C, FAM186B, MMP19, IL22, MSRB3, TCTN1, ALKBH2, LIN7A, KRT75, TRAFD1, OR10A7, CLEC4C, CERS5, SART3, KERA, AEBP2, OR6C1, SDSL, HOXC11, DHX37, SUOX, TAS2R43, LRRIQ1, ULK1, KICS2, CD4, CS, VPS37B, SYT10, NOS1, ZNF140, STAB2, POLR3B, SETD1B, FAM90A1, AQP6, C12orf57, FBRSL1, USP44, ING4, CKAP4, TROAP, UQCC6, B4GALNT3, CDK4, ART4, CNPY2, FGD6, SCN8A, MON2, CDKN1B, PLCZ1, MAP1LC3B2, RLIG1, ACRBP, FGF6, KLRC4-KLRK1, MYBPC1, SRGAP1, CAPS2, DNAH10, MFAP5, RILPL1, LTA4H, PPP1R1A, CLIP1, RXYLT1, KLRC2, SPRYD4, ARF3, BLOC1S1, ITGA7, AAAS, NOPCHAP1, ERGIC2, GRIP1, HIP1R, C1S, CSAD, SMCO3, ORAI1, RHEBL1, SNRPF, ITGA5, PAH, SCAF11, FAM222A, HOXC5, DCTN2, NEMP1, DGKA, OR10AD1, TM7SF3, PIP4K2C, MAGOHB, RPL41, ZNF605, P2RX4, ACSM4, INHBE, PPP1CC, KANSL2, NUP107, SSH1, ARHGEF25, TUBA1B, ARL6IP4, SLC2A14, CMAS, CHST11, DUSP16, RAP1B, SYCP3, CD163, RASSF8, RAB21, ATN1, TCP11L2, LLPH, KCNA5, SOCS2, ARID2, ADAMTS20, RESF1, FAM234B, TAS2R14, GXYLT1, OAS2, FBXO21, RPS26, CLEC4A, ADGRD1, SDR9C7, GNS, OR6C3, CD69, LIMA1, DDIT3, TMEM263, RHNO1, GDF3, MED21, PEBP1, CCDC91, MYO1H, GOLGA3, B4GALNT1, PRPF40B, ACKR5, PHLDA1, M6PR, NACA, KCNH3, CD27, CD63, SLC11A2, ACADS, NOP2, HOXC4, PDE1B, GTSF1, OLR1, SCNN1A, DPPA3, CLSTN3, AMIGO2, LGR5, TMEM233, SMARCC2, TAPBPL, SNRNP35, SENP1, LDHB, RARG, ALG10B, HOXC10, NECAP1, BCL7A, KRT76, PRB3, RERGL, CLEC4E, RAN, NELL2, NFE2, ENO2, LMNTD1, USP5, PRH2, CEP290, DNAJC14, ARPC3, GPN3, CCDC59, FOXN4, NR4A1, PIK3C2G, EID3, TESPA1, HECTD4, NAB2, ERP29, DTX3, STK38L, PRB2, EP400, MTERF2, KSR2, USP15, STX2, UNC119B, TAS2R8, COQ5, TPI1, TMEM132D, SRSF9, ATP23, PXN, ANAPC5, ZCRB1, ATP6V0A2, POU6F1, TARBP2, CREBL2, RERG, PMCH, EMP1, ATP5MC2, NCKAP5L, CSRNP2, MCRS1, LRP6, ATXN2, FAIM2, OR6C70, SCYL2, IFT81, TAS2R20, TMBIM6, KRT78, MYO1A, CRY1, ETNK1, BMAL2, BCDIN3D, HOXC12, IAPP, ERBB3, PRKAG1, HEBP1, CHPT1, ASB8, SVOP, EIF2B1, MDM2, SLC5A8, FOXM1, DDX51, SMUG1, NANOG, ARHGAP9, MMP17, CLEC12B, NUP37, ZDHHC17, IRAK4, KRT7, LAG3, WIF1, DDX23, DIABLO, MLEC, KRT82, LMO3, CAMKK2, ALDH1L2, GALNT6, H2AJ, DBX2, KRT3, GPR84, C2CD5, CAPZA3, SLC48A1, KLRD1, ATF7IP, PXMP2, PARPBP, TUBA1A, GLTP, TIGAR, NTS, GPRC5D, NCAPD2, PPP1R12A, TAS2R7, TAOK3, TSPAN8, MLF2, TCTN2, ISCU, CLEC2D, HVCN1, TNFRSF1A, ATF1, PRKAB1, PGAM5, PLEKHA5, IL23A, INTS13, GAS2L3, GLI1, CSRP2, DNAJC22, NTN4, GNB3, ANP32D, NCKAP1L, C1RL, VSIG10, OAS3, AKAP3, NDUFA9, A2ML1, GLIPR1L2, CRACR2A, TPH2, SLC4A8, PRB4, PA2G4, ITFG2, CORO1C, GAPDH, BAZ2A, PLBD2, GYS2, HOXC8, PKP2, CLEC4D, GTF2H3, BCL2L14, TEAD4, DRC2, LARP4, RASSF3, KRT81, OGFOD2, RBMS2, P2RX2, MRPS35, SLCO1C1, IGF1, GPRC5A, TBC1D30, OR6C76, RPL6, C12orf60, FAR2, TAS2R30, TSPAN19, GLIPR1L1, ITGB7, DDN, NINJ2, MED13L, IKZF4, ABCC9, DDX55, LYZ, GRIN2B, TESC, PPFIA2, ARL1, SHMT2, SLC35E3, WNT1, POLE, LRP1, HAL, ESYT1, ANKRD52, KNTC1, PWP1, ACVR1B, AVPR1A, PPTC7, IQSEC3, TAS2R10, TMT1B, ANKLE2, DEPDC4, GCN1, BLTP3B, PPFIBP1, NABP2, DENND5B, HSD17B6, ATP5F1B, APOF, CACNA2D4, PTPRB, TAS2R42, BBS10, KIF5A, IGFBP6, TMEM119, TAFA2, OR6C68, BRAP, SLC2A13, YEATS4, GARIN6, KRT2, PHC1, GLT1D1, CMKLR1, HOXC13, MPHOSPH9, FKBP11, PZP, HNRNPA1, FKBP4, VPS33A, SLC8B1, LUM, STAC3, DDX11, SLC15A4, PHB2, KRT5, ABTB3, LMBR1L, HPD, LRRK2, ETV6, PLBD1, ZNF664, NR1H4, RSRC2, STYK1, SLC6A12, HCAR1, NAA25, SLC17A8, ZNF641, MRPL51, DDX47, PRPH, ABCD2, ASCL1, C1R, TPCN1, AGAP2, KLRG1, SLCO1A2, WSB2, LALBA, PTPRR, RIMBP2, RAB35, RILPL2, RACGAP1, CAND1, MIP, NCOR2, TBC1D15, FICD, UBE2N, SPRING1, NOC4L, STRAP, CRADD, STAT6, PLEKHG7, C1QL4, RITA1, OSBPL8, TWF1, KRT85, LRRC10, STAT2, NAV3, COL2A1, MLXIP, KRT6A, HMGA2, WNT10B, DENR, RAB5B, SMCO2, EEA1, FERRY3, SOX5, SPSB2, OR10P1, ORMDL2, CCT2, TMTC1, FGFR1OP2, ITPR2, PRIM1, KRT6C, ANKRD13A, TFCP2, TDG, SLC38A2, GSG1, ZNF26, ELK3, ATG101, LPCAT3, SLC16A7, APPL2, DCN, ESPL1, VDR, PDE6H, WASHC4, REP15, CALCOCO1, CCDC62, SPPL3, FAM216A, UTP20, POP5, CLEC9A, PIWIL1, SLC2A3, SARNP, TCHP, UBC, KRT74, DCD, TULP3, CCDC77, GALNT8, YAF2, EPYC, OR6C74, RFLNA, DPY19L2, IFFO1, OR6C6, CLEC1B, CLEC2A, TRPV4, COX14, NUAK1, IL31, DIP2B, TMPO, TAS2R9, TBK1, MVK, CAPRIN2, SOAT2, RNFT2, ACACB, VAMP1, NXPH4, RIMKLB, LRTM2, TXNRD1, HSPB8, C12orf75, LYLDT1, ZC3H11D, GLS2, DNAI7, XPOT, CCND2, PUS7L, ASIC1, RNF41, OS9, ASCL4, DDX54, C12orf71, MORN3, AQP2, EPS8, PTHLH, MRPL42, SLC6A13, GPD1, ZFC3H1, MYL6B, ANKRD33, RBM19, OAS1, WSCD2, FGF23, RNF10, CFAP73, KLRC4, HNF1A, C3AR1, SFSWAP, DUSP6, KRT72, B3GNT4, RND1, NRIP2, PFKM, SYT1, KRT86, CDK2, CTDSP2, KMT5A, TSFM, SLC61A1, KLRC1, ALG10, ADCY6, BEST3, CPNE8, P2RX7, BICDL1, CCDC92, PRICKLE1, RIC8B, NANOGNB, CHD4, WASHC3, PPHLN1, SPATS2, ZNF10, VEZT, SPIC, GIT2, MYF5, RBP5, GPR19, AMN1, MAPKAPK5, TAS2R19, ADIPOR2, LRIG3, RPH3A, PUS1, OR6C4, TMEM132B, ZC3H10, ETFRF1, CCDC184, PTGES3, MYF6, CPM, KLRC3, KRT84, FBXL14, SELPLG, ERC1, MUCL1, GDF11, P3H3, IKBIP, FRS2, IPO8, WBP11, ENDOU, METTL25, SLC41A2, SIRT4, FAABTP, RPAP3, WNK1, OR6C75, RECQL, RAD51AP1, INHBC, ABCB9, PTPRQ, VPS29, KIF21A, PCBP2, PMEL, GUCY2C, HSP90B1, MYL6, MANSC1, GLT8D2, CIT, ARHGDIB, SLC15A5, ANAPC7, MGAT4C, PRH1, ACVRL1, TMT1A, PDZRN4, H4C16, PAN2, AQP5, PLXNC1, KDM2B, SSPN, METAP2, FBXW8, CABP1, RASAL1, ZBTB39, PLA2G1B, SLCO1B3, SBNO1, CDK17, FGD4, FZD10, IRAG2, PTPRO, PAWR, TMTC3, PITPNM2, TMED2, KRT79, CDCA3, CCDC60, SLC25A3, R3HDM2, OVCH1, CD163L1, TMEM117, E2F7, CYP27B1, LEMD3, APAF1, SLCO1B1, CLEC1A, LHX5, GLIPR1, REDIC1, MAP3K12, LACRT, DYRK4, C12orf56, TAS2R13, COQ10A, LRRC23, CHFR, BCAT1, ATP2B1, UBE3B, FAM186A, ANO6, DAZAP2, TSPAN11, EMG1, DNM1L, ZNF268, PRR13, SLC6A15, GOLT1B, NAP1L1, USP30, CACNA1C, NUDT4B, MGST1, TMPRSS12, ALDH2, POC1B, KRT1, MANSC4, CLEC12A, SP7, LETMD1, ZNF740, OR8S1, SP1, ANO2, RDH16, PRMT8, ATXN7L3B, EEF1AKMT3, DRAM1

Column: 41467_2021_22478_MOESM11_ESM.xlsx-Amp_Asian-TCGA-Unnamed_1
Caption: by DNA copy-number alterations at focal level were the amplifications of ERBB2 (17q17q12), WHSC1L1 (**8**)  Supplementary Data 8
Genes (5): CCND1, FGF4, LTO1, FGF3, FGF19

Column: 41467_2021_22478_MOESM11_ESM.xlsx-Amp_Asian-TCGA-Unnamed_2
Caption: by DNA copy-number alterations at focal level were the amplifications of ERBB2 (17q17q12), WHSC1L1 (**8**)  Supplementary Data 8
Genes (9): ERBB2, TCAP, IKZF3, STARD3, PPP1R1B, MIEN1, PGAP3, GRB7, PNMT

Column: 41467_2021_22478_MOESM11_ESM.xlsx-Amp_Asian-TCGA-Unnamed_3
Caption: by DNA copy-number alterations at focal level were the amplifications of ERBB2 (17q17q12), WHSC1L1 (**8**)  Supplementary Data 8
Genes (10): GOT1L1, ZNF703, ADGRA2, BRF2, EIF4EBP1, RAB11FIP1, ADRB3, PLPBP, ASH2L, ERLIN2

Column: 41467_2021_22478_MOESM11_ESM.xlsx-Amp_Asian-TCGA-Unnamed_7
Caption: by DNA copy-number alterations at focal level were the amplifications of ERBB2 (17q17q12), WHSC1L1 (**8**)  Supplementary Data 8
Genes (96): NBPF10, FCGR1A, PPIAL4C, ACP6, NBPF9, HORMAD1, CTSS, PIAS3, CD160, ITGA10, CHD1L, VPS45, MTMR11, GOLPH3L, TARS2, NUDT17, ADAMTSL4, SEC22B, HJV, H3C14, CIART, PEX11B, LYSMD1, GPHRB, MLLT11, NBPF11, PPIAL4G, SCNM1, NBPF15, C1orf56, H2AC19, H2AC18, BNIPL, H4C14, OTUD7B, ENSA, C1orf54, ANKRD35, PPIAL4E, PPIAL4A, TNFAIP8L2-SCNM1, TIPE2, PDZK1, CDC42SE1, MINDY1, RUMY2, H2AC20, POLR3C, BOLA1, CTSK, CA14, RNF115, ANXA9, VPS72, GABPB2, H2BC18, PRUNE1, MCL1, BCL9, NBPF14, GJA5, H3C13, ARNT, PPIAL4F, SV2A, APH1A, GJA8, PLEKHO1, TXNIP, RBM8A, PPIAL4D, TMOD4, H2BC21, ANP32E, H2AC21, PRKAB2, LIX1L, RUMY4, MRPS21, GPHRA, FMO5, POLR3GL, SRGAP2B, RPRD2, PIP5K1A, H3C15, SEMA6C, ECM1, PRPF3, SF3B4, SETDB1, H4C15, PDE4DIP, ANKRD34A, NOTCH2, CERS2

Column: 41467_2021_22478_MOESM11_ESM.xlsx-Amp_Asian-TCGA-Unnamed_8
Caption: by DNA copy-number alterations at focal level were the amplifications of ERBB2 (17q17q12), WHSC1L1 (**8**)  Supplementary Data 8
Genes (15): ADNP, BCAS1, TSHZ2, ZFP64, DOK5, KCNG1, BCAS4, MOCS3, DPM1, ZNF217, PFDN4, CYP24A1, NFATC2, SALL4, ATP9A

Column: 41467_2021_22478_MOESM11_ESM.xlsx-Amp_Asian-TCGA-Unnamed_9
Caption: by DNA copy-number alterations at focal level were the amplifications of ERBB2 (17q17q12), WHSC1L1 (**8**)  Supplementary Data 8
Genes (14): ACTL6A, NAALADL2, KCNMB3, PIK3CA, GNB4, MFN1, KCNMB2, ZMAT3, MRPL47, NDUFB5, ZNF639, PEX5L, TBL1XR1, USP13

Column: 41467_2021_22478_MOESM11_ESM.xlsx-Amp_Asian-TCGA-Unnamed_10
Caption: by DNA copy-number alterations at focal level were the amplifications of ERBB2 (17q17q12), WHSC1L1 (**8**)  Supplementary Data 8
Genes (28): CCN2, STX7, ENPP1, AKAP7, ENPP3, MED23, TAAR9, RPS12, SAMD3, TAAR6, TAAR2, LAMA2, MOXD1, TMEM244, VNN1, TMEM200A, ARG1, TAAR5, TAAR8, TAAR1, VNN2, SLC18B1, L3MBTL3, OR2A4, CTAGE9, PTPRK, ARHGAP18, EPB41L2

Column: 41467_2021_22478_MOESM11_ESM.xlsx-Amp_Asian-TCGA-Unnamed_11
Caption: by DNA copy-number alterations at focal level were the amplifications of ERBB2 (17q17q12), WHSC1L1 (**8**)  Supplementary Data 8
Genes (38): ZNF749, ZIK1, ZNF17, C19orf18, ZNF304, ZNF134, ZNF550, ZNF551, ZNF587B, ZNF543, VN1R1, ZNF776, ZNF419, ZNF154, ZNF530, ZNF547, ZNF814, ZNF671, ZSCAN4, ZNF805, ZSCAN1, ZNF606, ZNF264, ZNF548, ZNF460, ZNF418, ZNF587, ZNF135, ZNF211, ZNF773, ZNF552, ZNF772, ZNF416, ZNF549, ZNF256, ZNF586, AURKC, ZNF417

Column: 41467_2021_22478_MOESM11_ESM.xlsx-Amp_Asian-TCGA-Unnamed_12
Caption: by DNA copy-number alterations at focal level were the amplifications of ERBB2 (17q17q12), WHSC1L1 (**8**)  Supplementary Data 8
Genes (44): TFF1, GATD3, RRP1B, RSPH1, U2AF1, TMPRSS3, CBS, WDR4, PRDM15, PWP2, RIPK4, LRRC3, TFF2, PDE9A, DNMT3L, HSF2BP, TSPEAR, FAM3B, ZBTB21, MX1, SIK1, TFF3, CSTB, AIRE, UBASH3A, CRYAA, KRTAP10-1, CFAP410, ABCG1, PDXK, UMODL1, SLC37A1, ICOSLG, AGPAT3, TRPM2, TRAPPC10, PKNOX1, PFKL, MX2, C2CD2, BACE2, NDUFV3, TMPRSS2, RRP1

Column: 41467_2021_22478_MOESM11_ESM.xlsx-Amp_Asian-TCGA-Unnamed_13
Caption: by DNA copy-number alterations at focal level were the amplifications of ERBB2 (17q17q12), WHSC1L1 (**8**)  Supplementary Data 8
Genes (10): IQSEC3, B4GALNT3, KDM5A, NINJ2, CCDC77, SLC6A12, ERC1, WNK1, SLC6A13, RAD52

Column: 41467_2021_22478_MOESM11_ESM.xlsx-Amp_Asian-TCGA-Unnamed_14
Caption: by DNA copy-number alterations at focal level were the amplifications of ERBB2 (17q17q12), WHSC1L1 (**8**)  Supplementary Data 8
Genes (14): LAMA5, SS18L1, CDH4, GATA5, PSMA7, MTG2, HRH3, OSBPL2, CABLES2, LSM14B, RPS21, RBBP8NL, TAF4, ADRM1

Column: 41467_2021_22478_MOESM11_ESM.xlsx-Amp_Asian-TCGA-Unnamed_15
Caption: by DNA copy-number alterations at focal level were the amplifications of ERBB2 (17q17q12), WHSC1L1 (**8**)  Supplementary Data 8
Genes (7): SYNM, LRRC28, TTC23, ARRDC4, PGPEP1L, IGF1R, MEF2A

Column: 41467_2021_22478_MOESM11_ESM.xlsx-Amp_Asian-TCGA-Unnamed_17
Caption: by DNA copy-number alterations at focal level were the amplifications of ERBB2 (17q17q12), WHSC1L1 (**8**)  Supplementary Data 8
Genes (35): AKAP6, MIPOL1, RALGAPA1, SCFD1, G2E3, PSMA6, PRORP, NKX2-8, SPTSSA, PRKD1, AP4S1, NUBPL, ARHGAP5, SNX6, PPP2R3C, COCH, PAX9, NFKBIA, DTD2, BRMS1L, HECTD1, CFL2, MBIP, SLC25A21, BAZ1A, FAM177A1, GPR33, NPAS3, SRP54, INSM2, EAPP, STRN3, HEATR5A, NKX2-1, EGLN3

Column: 41467_2021_22478_MOESM11_ESM.xlsx-Amp_Asian-TCGA-Unnamed_18
Caption: by DNA copy-number alterations at focal level were the amplifications of ERBB2 (17q17q12), WHSC1L1 (**8**)  Supplementary Data 8
Genes (104): FGD5, FAM194C, IL5RA, SLC6A1, LMCD1, FANCD2, SLC6A11, RPL32, HDAC11, CNTN6, ITPR1, XPC, KCNH8, EDEM1, BHLHE40, GRM7, TMEM43, ARPC4-TTLL3, GRIP2, SGO1, CHL1, IRAK2, JAGN1, CRELD1, ARL8B, GALNT15, FBLN2, PRRT3, MRPS25, NR2C2, SRGAP3, SETD5, ATG7, TIMP4, RPUSD3, PLCL2, ATP2B2, MTMR14, EFHB, LHFPL4, RBSN, RAB5A, WNT7A, HACL1, PP2D1, RAD18, TADA3, TSEN2, TAMM41, CAPN7, OXNAD1, GHRL, SH3BP5, BRPF1, VGLL4, ARPC4, TRNT1, TATDN2, VHL, CIDEC, OGG1, CAMK1, KAT2B, LSM3, SATB1, FANCD2OS, HRH1, IL17RC, IQSEC1, CHCHD4, CRBN, TTLL3, SLC6A6, TMEM40, ANKRD28, DPH3, MKRN2, CPNE9, IL17RE, OXTR, SSUH2, SUMF1, RFTN1, ZNF385D, CAND2, RAF1, CNTN4, METTL6, BTD, SETMAR, EAF1, DAZL, EMC3, PPARG, NUP210, LRRN1, SEC13, THUMPD3, CCDC174, BRK1, SYN2, COLQ, TBC1D5, CAV3

Column: 41467_2021_22478_MOESM11_ESM.xlsx-Amp_Asian-TCGA-Unnamed_19
Caption: by DNA copy-number alterations at focal level were the amplifications of ERBB2 (17q17q12), WHSC1L1 (**8**)  Supplementary Data 8
Genes (214): OR2T27, WNT9A, OR2T12, TBCE, TAF5L, ZNF672, TARBP1, OR6F1, SPMIP3, GCSAML, OR2T33, ZNF670, ERO1B, OR2G2, SMYD3, LBR, CDC42BPA, SMYD2, OR2T3, PRSS38, OR2M7, ENAH, SDCCAG8, FMN2, JMJD4, MAP1LC3C, OR2T10, ZBTB18, SH3BP5L, GNG4, PROX1, ITPKB, TRIM11, OR2L2, GALNT2, FAM177B, RBM34, MRPL55, CAPN2, TMEM63A, OR2L13, EDARADD, LYPLAL1, MAP10, ZNF678, CATSPERE, NID1, STUM, IRF2BP2, CNIH4, ACTN2, IBA57, GPR137B, SLC35F3, EXOC8, AIDA, FH, ZNF695, EPHX1, PGBD5, EPRS1, DNAH14, KCTD3, OR2T34, AGT, OR2T6, CNST, OR2T1, ACBD3, OR2M4, PTPN14, OR13G1, OR2T11, LYST, LEFTY2, ESRRG, HEATR1, ABCB10, OR2T5, RAB3GAP2, COQ8A, TTC13, ARF1, CENPF, OR2M2, OR2L8, OR2C3, ZNF124, ZP4, TSNAX, ZNF669, ARV1, CAPN9, SUSD4, OR2L3, TRIM58, C1orf198, GPATCH2, CNIH3, NLRP3, COA6, URB2, C1orf115, TAF1A, OR1C1, OBSCN, FSAF1, CHML, MIA3, SPRTN, CCDC185, COX20, PARP1, SIPA1L2, DEGS1, KMO, EXO1, SRP9, MTARC1, TRIM67, OPN3, VN1R5, DRC8, GNPAT, WDR26, MIXL1, GJC2, GUK1, OR2T35, WDR64, LEFTY1, DUSP10, CAPN8, OR2T4, SDE2, OR2T8, BPNT1, OR2M3, TFB2M, PGBD2, SLC30A10, RNF187, B3GALNT2, USH2A, RHOU, IARS2, H3-3A, ZNF496, ARID4B, PYCR2, ACTA1, OR2G6, WNT3A, LIN9, CCSAP, C1orf35, BROX, AHCTF1, KCNK1, OR14I1, MTR, AKT3, MTARC2, DISP1, PCNX2, GGPS1, RRP15, OR11L1, NUP133, PLD5, OR2AK2, TGFB2, MARK1, OR2W3, H3-4, OR2T2, GREM2, RYR2, EGLN1, OR2M5, OR14A16, ZNF692, FBXO28, SNAP47, OR2B11, DISC1, COG2, HHIPL2, TP53BP2, LGALS8, CEP170, HNRNPU, TRIM17, KIF26B, H2AC25, DESI2, H2BC26, KCNK2, TOMM20, OR2G3, NVL, TLR5, NTPCR, PSEN2, FAM89A, RAB4A, HLX, CHRM3, OR2T29, SCCPDH, RGS7, ADSS2, OR14C36, SPATA17

Column: 41467_2021_22478_MOESM11_ESM.xlsx-Amp_Asian-TCGA-Unnamed_20
Caption: by DNA copy-number alterations at focal level were the amplifications of ERBB2 (17q17q12), WHSC1L1 (**8**)  Supplementary Data 8
Genes (51): SCARB2, AFM, CXCL1, CXCL6, CCDC158, ALB, CXCL2, ANKRD17, ART3, CCNG2, AFP, THAP6, COX18, RCHY1, NPFFR2, ODAPH, CNOT6L, G3BP2, STBD1, FAM47E, EPGN, RASSF6, AREG, BTC, SDAD1, CDKL2, CXCL3, CXCL13, EREG, PPBP, USO1, SHROOM3, CXCL8, CXCL5, SOWAHB, MRPL1, NAAA, CXCL9, PF4, CXCL10, PPEF2, ADAMTS3, FAM47E-STBD1, PF4V1, FRAS1, PARM1, NUP54, CXCL11, GC, MTHFD2L, CCNI

Column: 41467_2021_22478_MOESM11_ESM.xlsx-Del_Asian-TCGA-Unnamed_2
Caption: by DNA copy-number alterations at focal level were the amplifications of ERBB2 (17q17q12), WHSC1L1 (**8**)  Supplementary Data 8
Genes (48): RWDD4, CFAP97, SPATA4, SNX25, IRF2, CENPU, AGA, PDLIM3, GPM6A, VEGFC, SPCS3, LRP2BP, CDKN2AIP, F11, ADAM29, CFAP96, TRAPPC11, WDR17, KLKB1, HELT, ASB5, CLDN22, NEIL3, MTNR1A, FRG1, FAM149A, UFSP2, WWC2, SORBS2, DUX4, ACSL1, FAT1, CYP4V2, TRIML1, ANKRD37, CLDN24, ENPP6, FRG2, TRIML2, CCDC110, PRIMPOL, ZFP42, CASP3, DCTD, SLC25A4, STOX2, ING2, TLR3

Column: 41467_2021_22478_MOESM11_ESM.xlsx-Del_Asian-TCGA-Unnamed_3
Caption: by DNA copy-number alterations at focal level were the amplifications of ERBB2 (17q17q12), WHSC1L1 (**8**)  Supplementary Data 8
Genes (129): DUSP28, EIF4E2, OR6B3, MTERF4, GPR55, THAP4, C2orf72, PSMD1, ATG16L1, ESPNL, DGKD, INPP5D, MFF, PRSS56, AGXT, GPR35, SNORC, COPS8, SPP2, SCLY, SP140, EFHD1, UGT1A7, UGT1A9, COL4A4, UGT1A10, COPS9, ARMC9, PER2, HTR2B, ANO7, KLHL30, KIF1A, TWIST2, GIGYF2, FARP2, DNER, SLC16A14, GAL3ST2, ATG4B, TRPM8, SPHKAP, STK25, NDUFA10, NGEF, ASB18, MAB21L4, B3GNT7, MLPH, RNPEPL1, UBE2F, ALPG, UGT1A5, NUCLEOLIN, NMUR1, ANKMY1, ITM2C, UGT1A6, PDCD1, COL6A3, UGT1A4, GBX2, NEU2, RBM44, SP140L, COL4A3, USP40, PID1, LRRFIP1, CCL20, SPATA3, AQP12A, ALPP, DAW1, PRLH, OTOS, ING5, TRIP12, UGT1A3, ASB1, SAG, ILKAP, BOK, PRR21, SLC19A3, TM4SF20, PASK, RAMP1, PTMA, AGAP1, RAB17, GPC1, AGFG1, OR6B2, AQP12B, DTYMK, FBXO36, DRC11, CAPN10, ALPI, CAB39, ACKR3, HDLBP, SP100, NEU4, RHBDD1, HES6, HJURP, UGT1A8, HDAC4, ARL4C, SNED1, PDE6D, DIS3L2, COPS7B, TEX44, D2HGDH, IFT54, TIGD1, IRS1, ECEL1, CHRNG, KCNJ13, SH3BP4, NPPC, SP110, PPP1R7, CHRND, UGT1A1

Column: 41467_2021_22478_MOESM11_ESM.xlsx-Del_Asian-TCGA-Unnamed_5
Caption: by DNA copy-number alterations at focal level were the amplifications of ERBB2 (17q17q12), WHSC1L1 (**8**)  Supplementary Data 8
Genes (126): SHF, CKMT1A, SPRED1, RPUSD2, MAP1A, FSIP1, VPS18, CTDSPL2, BAHD1, TERB2, INO80, SQOR, COXFA4L3, TSLIG3B, JMJD7-PLA2G4B, DUOX1, RHOV, SERF2, AQR, EHD4, RPAP1, DLL4, SORD, RASGRP1, ZSCAN29, SEMA6D, RAD51, TTBK2, GCHFR, TGM5, CDAN1, HYPK, EIF3J, LCMT2, RMDN3, PDIA3, NDUFAF1, TGM7, MAPKBP1, TMCO5A, SRP14, MYEF2, WDR76, KNL1, SPG11, PPIP5K1, GATM, ACTC1, EPB42, FBN1, SLC24A5, DISP2, CHAC1, ZFYVE19, B2M, CATSPER2, TMEM62, TYRO3, SPINT1, UBR1, TRIM69, KNSTRN, ZNF770, RTF1, LRRC57, FRMD5, STRC, MEIS2, PLA2G4F, BMF, STARD9, PLA2G4B, SLC30A4, LTK, HAUS2, PLA2G4E, ITPKA, TUBGCP4, PLCB2, ELL3, SNAP23, MAPDA, CHST14, TP53BP1, ZNF106, CDIN1, SPTBN5, MFAP1, GPR176, PPP1R14D, SLC28A2, DNAJC17, PLA2G4D, PATL2, BUB1B, IVD, OIP5, DUOX2, GANC, DPH6, PAK6, GOLM2, BLOC1S6, SERINC4, PHGR1, VPS39, C15orf62, DUT, EXD1, CCNDBP1, ANKRD63, DUOXA2, EIF2AK4, AFG2B, CKMT1B, NUSAP1, CTXN2, SLC12A1, JMJD7, CAPN3, THBS1, TMEM87A, CCDC9B, DUOXA1, CCDC32, MGA

Column: 41467_2021_22478_MOESM11_ESM.xlsx-Del_Asian-TCGA-Unnamed_7
Caption: by DNA copy-number alterations at focal level were the amplifications of ERBB2 (17q17q12), WHSC1L1 (**8**)  Supplementary Data 8
Genes (716): PEX16, SSH3, TSG101, TBC1D10C, OR8U8, FIBP, OR5B2, ALX4, OR51F2, C11orf16, MYBPC3, TCN1, TMEM179B, CDC42EP2, DCDC1, CHRM4, MS4A6E, SVIP, SLC39A13, CAVIN3, IPO7, ZNF143, NDUFV1, CLP1, TPH1, RRAS2, OR1S1, DDB2, OR52A1, ANKRD13D, SART1, OR51S1, ALKBH3, FADS3, PC, TM7SF2, LRFN4, BRMS1, PRR5L, ZDHHC24, RASSF10, BAD, STK33, TMEM109, CHRM1, EIF3M, DENND5A, DDB1, EXT2, CARNS1, VEGFB, RCE1, OR10AG1, MPEG1, CATSPER1, RAD9A, CALCB, CALCA, OR56A4, TMX2, SLC3A2, SLC17A6, OR52M1, ZDHHC13, CHST1, OR5M9, MS4A8, PTPMT1, SOX6, C11orf24, PSMA1, OR51B4, RASGRP2, DRAP1, MRGPRX1, MADD, NUCB2, USP47, SIPA1, PLAAT3, CREB3L1, LUZP2, NAP1L4, OR52I2, MAJIN, DNHD1, KCNK7, TTC17, OR5T1, PGA4, OR51M1, TRMT112, TSPAN32, RELA, NUDT8, OR8K5, ZBTB3, KCNC1, SLC43A1, OR5M3, RBM14, FANCF, PAX6, ZFPL1, LTBP3, OR52W1, PTPRJ, AHNAK, SPTY2D1, MAP4K2, PRG3, NRXN2, E2F8, NUP98, OR5T3, CSRP3, OR51F1, NAT10, OR10V1, MRGPRX4, SYT7, HTATIP2, OR8K3, BATF2, TRIM6, DCHS1, API5, OR4C45, CFL1, OR9Q2, OR9G1, OR8H3, PDE3B, PACSIN3, OR4D6, TRPM5, CTSW, TKFC, ZFP91, MRPL49, SYT12, SPTBN2, NXF1, OR52E8, PACS1, OR51B2, SLC35C1, AKIP1, OR52L1, NAALADL1, FOSL1, UNC93B1, MRGPRX3, DBX1, CTSF, OR5P2, CAT, KBTBD4, OR52H1, NDUFS3, BTBD18, OR2D2, OR52E4, SSRP1, SAC3D1, ZNRD2, TUB, FAR1, CAPN1, DENND2B, OR51E1, FTH1, OR52N5, ESRRA, C11orf96, LRRN4CL, ACTN3, FAM111B, OR51I2, SDHAF2, UQCC3, MS4A15, YPEL4, OR5A1, OR6A2, KIF18A, NAA40, SLC67A1, NLRP10, ACCSL, DPP3, TMEM216, TIMM10B, CSTF3, OTUB1, DPF2, CSTPP1, RPS13, UBQLNL, TRIM5, OR8J3, OR10A5, CCDC73, TRIM44, UBXN1, CCS, MRPL11, OVOL1, LRRC55, CD6, TSSC4, PLAAT4, NDUFS8, TCP11L1, OR5AN1, MS4A5, OR4C16, OR4C11, ZNF215, HBE1, PITPNM1, EIF4G2, OR1S2, OR4X2, OR5F1, NUP160, PRDX5, IRAG1, OR4A47, GLYATL2, OR4C3, FAU, PRG2, SCGB1D4, NR1H3, RAB3IL1, TMEM41B, SF3B2, SLC43A3, GPHA2, TRIM22, OR8U1, TRIM21, OR4C46, INCENP, FADS2, MAP3K11, PTGDR2, GPR152, TSGA10IP, FEN1, WEE1, FKBP2, TEAD1, TUT1, OR9Q1, FADS1, HBD, OR51E2, RTN4RL2, ART1, MS4A4A, OR51V1, MEN1, OR5L2, OR51L1, CNIH2, KCNJ11, CELF1, OR5M1, TTC9C, RCOR2, INTS5, OR10A3, PATL1, CCDC88B, FAM180B, STX3, NUDT22, OR52N4, CDCA5, POLD4, FHIP1B, OR5AP2, RRM1, OR51A4, BTBD10, CHRNA10, LDHC, OR4A15, RBM14-RBM4, PGA3, SAA4, LRRC10B, LDLRAD3, PELI3, SCUBE2, EHBP1L1, C11orf58, B3GAT3, PPP1CA, HBB, TBX10, SLC22A9, ROM1, CARS1, HPS5, OR52D1, MED19, CDK2AP2, GPR137, UBE2L6, CAPRIN1, APBB1, TRIM68, RNASEH2C, RAPSN, MTCH2, VPS37C, GLYAT, MRPL17, PARVA, PRMT3, ARHGAP1, LPXN, SCGB2A1, OR5B17, OR5A2, MS4A10, CNTF, TSPAN18, OR5I1, UEVLD, CSNK2A3, ALDH3B2, OR5D13, PRPF19, PCNX3, RBM4B, PPFIBP2, PTPRCAP, DKK3, ZBED5, ILK, OSBP, ART5, MDK, SNX32, C11orf21, EIF1AD, OR5L1, OR51Q1, PTPN5, MS4A13, TRIM3, OR5B3, OR6Q1, MS4A7, OR51D1, FREY1, GLYATL1, AMBRA1, PGA5, OR2D3, OR5D18, SAA2-SAA4, KLC2, OR4X1, IMMP1L, OR9I1, SAA2, MAPK8IP1, PAMR1, OR5T2, CKAP5, OR52B4, CCKBR, OR9G4, SLC5A12, OR2AG1, PRRG4, TRPT1, CTNND1, QSER1, POLR2G, RBMXL2, MRGPRX2, OR4C15, LRRC4C, SLC29A2, LGR4, OR51G1, OR56A1, RTN3, F2, ZNF214, TIMM10, KCNQ1, CYP2R1, NELL1, CD59, SCGB2A2, OR51B5, OR5D14, ATL3, HPX, OR56A5, RPS6KA4, SERGEF, INSC, LGALS12, PPP1R14B, HIPK3, IGSF22, OR8K1, MICAL2, OR5D16, ABCC8, TRAF6, FAM89B, OR51T1, OR52A5, PGAP2, STIM1, COMMD9, GTF2H1, TRIM66, DNAJC24, OR52K2, ARFIP2, CTR9, OR51A7, HBG2, MS4A6A, SMTNL1, CYB5R2, DAGLA, ACP2, GAS2, SCYL1, OR9G9, FERMT3, MS4A3, SYVN1, SYT13, TIGD3, OR5P3, TRIM51, RRP8, USH1C, TMEM134, WDR74, FJX1, OLFML1, SLC6A5, TMEM258, BDNF, GRK2, OR5AS1, ARL2, ATG13, SPDYC, SLC22A6, OR52N1, MACROD1, CABP2, TPP1, TRIM34, RHOG, CPSF7, YIF1A, DGKZ, ELP4, OR52K1, APLNR, CDC42BPG, OR52N2, SLC25A45, RPL27A, HSD17B12, LDHAL6A, CCDC34, TRIM6-TRIM34, OR56B1, PPP2R5B, GALNT18, MS4A1, CD5, COPB1, OR5B12, KIAA1549L, PLEKHA7, RCN1, ZDHHC5, STIP1, OR8I2, UBQLN3, CD82, TRIM48, OR51G2, SAAL1, AIP, NAV2, TMEM86A, OR56B4, WT1, RAG1, BANF1, TOP6BL, TAF6L, C11orf86, CABP4, OR10A2, TCIRG1, PDHX, GNG3, OR4D11, ELF5, PLCB3, OR52J3, KAT5, PIK3C2A, SNX15, EIF3F, OR8U3, SLC22A12, CYB561A3, TRIM64C, OR5M8, OR52B2, CRY2, TAF10, EML3, RIC3, KDM2A, AGBL2, SLC22A11, SWAP70, SAXO4, SLC22A25, FBXO3, SLC22A10, SBF2, OR4D9, OR2AG2, SPINDOC, OR4S1, TP53I11, OR5B21, FAM111A, ANO5, CD44, OR51I1, RIN1, OR8J1, GSTP1, ACCS, SPON1, CSKMT, AMPD3, FSHB, MPPED2, CLCF1, POLA2, RAB1B, PLAAT2, ZFTA, CDKN1C, OR52E2, OR8H2, FOLH1, MUS81, LARGE2, MRGPRG, ARFGAP2, FRMD8, OR52E6, LMO1, HNRNPUL2, ZNF408, MS4A12, RHOD, EEF1G, ZNF195, RNF141, CCDC85B, NLRP14, P2RX3, PTH, PLAAT5, BSCL2, MS4A14, OR51A2, SCGB1D2, CNOT12, OR56A3, OR52I1, RAG2, C11orf91, ARL14EP, OSBPL5, SAA1, SELENOH, PHLDA2, KCNK4, SPI1, HARBI1, TMEM9B, OR4C6, ZNHIT2, OOSP2, OR10Q1, ASCL3, OR5M10, EHD1, LMO2, OR52R1, C1QTNF4, OR4S2, SF1, SLC15A3, OR5M11, MS4A2, CD248, OVCH2, ZP1, TMEM138, LDHA, NCR3LG1, OR8H1, APIP, CST6, OR5W2, EHF, ADM, SYT9, ATG2A, MUC15, OR4A5, SLC1A2, MRPL16, MYRF, SLC22A24, PSMC3, OR10A6, OR4C13, OR4C12, OR4B1, OR5J2, SCGB1D1, NRIP3, LIN7C, CHKA, LYVE1, OR4A16, KCNA4, SERPING1, MTA2, TMEM223, ACY3, CATSPERZ, OR4D10, RBM4, MRGPRE, DEPDC7, SCGB1A1, TMEM132A, OR52B6, TMEM151A, STX5, FLRT1, DTX4, PHF21A, VWCE, ASRGL1, CNGA4, BMAL1, ALDH3B1, C11orf68, CCDC86, OR5AR1, GAL3ST3, SLC22A8, BEST1, GANAB, CD81, PYGM, MARK2, ABTB2, BBOX1, OR4P4, COX8A, HBG1, PRDM11, OR5AK2, FNBP4, C11orf42, ANO3, LRP4, MYOD1, EFEMP2, BBS1, FIBIN, SMPD1, CCDC87, NPAS4, OR10A4, METTL15, KMT5B, RPS6KB2, MMP26, OR51B6, OR10W1, IFTAP, CORO1B, DNAJC4
